Paper: PMC9950373
Source: Rummagene, which extracts columns of genes from supplementary tables. Genes are given as human symbols even where the study used another organism, and not in the table's order.

Column: 41467_2023_36277_MOESM4_ESM.xlsx-Relative_Complex_Abundance_data-Subunits_Genename; 41467_2023_36277_MOESM4_ESM.xlsx-Relative_Complex_Abundance_data-Subunits_Genename_1; 41467_2023_36277_MOESM6_ESM.xlsx-Fig_4e-Subunits_Genename; 41467_2023_36277_MOESM6_ESM.xlsx-Fig_4e-Subunits_Genename_1
Caption: Supplementary Data 1
Genes (125): MRPS23, MRPL30, ATP5ME, GADD45GIP1, NDUFC1, ATP5F1D, MRPL9, ATP5PF, MRPS22, ATP5F1C, COX5A, COX6A1, SDHD, MRPS25, NDUFS7, MRPL32, COX5B, MRPL57, MRPL48, MRPS15, MRPL15, MRPL2, NDUFA10, NDUFV2, NDUFV1, ATP5PO, MRPS2, NDUFS5, MRPL44, MRPS11, MRPS27, NDUFA11, NDUFA2, MRPL33, MRPS7, UQCRQ, MRPS31, COX7A2L, MRPL41, NDUFA5, MRPL50, NDUFB6, MRPS9, NDUFB11, NDUFS6, MRPL13, MT-CO2, NDUFB5, MT-ATP8, MRPS28, MRPS17, ATP5MG, COX7C, NDUFA3, ATP5PD, CYC1, MRPS5, NDUFB9, UQCRB, KGD4, MT-ND4, COX4I1, NDUFS4, MRPL39, NDUFA7, MRPL27, MRPL3, UQCRH, MRPL28, MRPL37, NDUFB10, SDHA, NDUFA13, ATP5MJ, NDUFA6, NDUFA12, ATP5IF1, ATP5F1A, MRPS18B, MRPL16, MRPL46, MRPL38, MRPL58, MRPL11, SDHC, MRPL19, MRPL12, MRPL40, MRPL47, NDUFS1, NDUFS3, COXFA4, NDUFA9, ATP5PB, MRPL1, NDUFB8, MRPS33, COX6C, MRPL53, MRPS6, MRPL17, MRPL4, ATP5MF, MRPL35, NDUFV3, MRPS34, MT-CO3, NDUFB3, MRPS26, NDUFA8, NDUFAB1, MRPL24, SDHB, MRPS35, MRPS30, ATP5F1B, PTCD3, MRPL55, COX8A, MRPS16, NDUFS2, MRPL14, MRPL49, NDUFB4, MRPL10

Column: 41467_2023_36277_MOESM6_ESM.xlsx-Fig_5b-gene; 41467_2023_36277_MOESM6_ESM.xlsx-Fig_5e-gene; 41467_2023_36277_MOESM6_ESM.xlsx-Supplementary_Fig_4b-Unnamed_0
Genes (11): C2, MT-ND2, MT-ATP8, MT-ATP6, MT-ND5, MT-ND3, MT-ND4, MT-ND6, MT-ND1, MT-CYB, MT-ND4L
